Paper: PMC4603768
Source: Rummagene, which extracts columns of genes from supplementary tables. Genes are given as human symbols even where the study used another organism, and not in the table's order.

Column: 40591_2015_Article_45.nxml--Unnamed_3
Caption: UW228 and ONS-76, cultured both in adherent conditions (MB) and as spheres (MBS). The **1**  Maldi-Tof proteomic identificationACTG1HSPA5ACTBANXA2ANXA5TBCEFN1LGALS3BPHPXTFHSPD1INHBASTIM1FRMD6SIRT6EDIL3ANGPTL2HBBHSP90AB1GAPDHZNF552KIF16BTINAGL1RBM17TPD52L1HSP90AA1HIST1H4ACHCHD5SYNE1POTEKPCCT8ARID5BTNFAIP1
Genes (32): ACTB, ACTG1, ANGPTL2, ANXA2, ANXA5, ARID5B, CCT8, CHCHD5, EDIL3, FN1, FRMD6, GAPDH, H4C1, HBB, HPX, HSP90AA1, HSP90AB1, HSPA5, HSPD1, INHBA, KIF16B, LGALS3BP, RBM17, SIRT6, STIM1, SYNE1, TBCE, TF, TINAGL1, TNFAIP1, TPD52L1, ZNF552
